Source: Rummagene, which extracts columns of genes from supplementary tables. Genes are given as human symbols even where the study used another organism, and not in the table's order.

Genes (8): ACTB CRHR1 CYP1B1 MARK4 NKX2-5 NTRK2 PDLIM2 SLC11A1
Column: 40001_2025_3521_MOESM1_ESM.xls-Table_S2-Table_S2_The_primer_sequences_for_real-time_RT-PCR

Genes (972): AASDHPPT ABCA2 ABCB1 ABCD3 ABCE1 ABL1 ABO ACSL3 ADAM11 ADAMTS10 ADAMTS9 ADAMTSL5 ADCK2 ADD3 ADISSP AEN AGL AHCTF1 AIMP2 AIRIM AKIRIN1 AKR1C1 AKR1E2 AKT1 ALAD ALCAM ALDH1A3 ALG12 ALG2 ALG9 ALKBH1 ALPL AMFR ANGEL2 APOD ARF3 ARF6 ARFGEF2 ARG2 ARGLU1 ARHGAP29 ARHGAP33 ARHGEF3 ARHGEF9 ARL15 ARL5A ARL6IP5 ARMCX3 ARMCX6 ARPP19 ARRDC3 ASB1 ASNSD1 ATG4B ATP1B1 ATP2C1 ATP6V1C2 ATP6V1D ATXN1L B3GNT2 B4GALT2 B4GALT4 B4GALT5 BATF BCCIP BMP5 BMP8B BNIP1 BRIX1 BRMS1L BSCL2 BTBD1 BTK BTNL2 C11orf24 C11orf91 C1GALT1 C1S C1orf116 C1orf226 C20orf144 C22orf15 C3orf52 C5orf15 C5orf24 CA6 CAB39L CACNA1G CACNA2D2 CADM1 CALCA CALM1 CALY CARD8 CASKIN2 CASQ2 CASS4 CATSPERG CBLB CBLL1 CCDC59 CCDC88C CCDC90B CCDC91 CCL19 CCL7 CCL8 CCNB1IP1 CCNC CCND1 CCP110 CCT6A CCZ1 CD2BP2 CD300LG CD81 CDA CDC27 CDC37L1 CDC42EP4 CDC42EP5 CDC73 CDH22 CDK6 CDK8 CDRT15L2 CEBPG CEL CELSR2 CERCAM CFD CFH CFHR3 CHADL CHCHD6 CHPT1 CHRNA2 CHRNA4 CISD3 CLDN11 CMIP CMTM6 CNOT7 COA5 COG3 COL15A1 COLEC12 CORO1C COX10 COX6A2 CPD CPE CREB3L4 CRHR1 CRIPTO CRK CRLF2 CRMP1 CRTC1 CRYBA2 CRYBG3 CSH2 CTDSPL2 CTNNB1 CTRB2 CTTNBP2NL CUL2 CWC27 CXorf49B CYCS CYP1B1 CYP7B1 DAPK2 DBX1 DCBLD2 DCDC1 DCTN5 DDAH1 DDB1 DDIT4 DDX18 DDX20 DEFB124 DHX29 DHX33 DIABLO DKC1 DKKL1 DLC1 DLG1 DLG5 DLK1 DMXL1 DNAAF2 DNAH9 DOK3 DOK4 DOK7 DPF1 DR1 DSE DSPP DUSP12 DUSP14 DUSP16 DUSP22 DUSP5 E2F5 EAF1 EARS2 EDNRA EEA1 EFR3A EHMT2 EIF1AD EIF1AY EIF2B4 EIF2B5 EIF3I EIF3J EIF4G1 EIF5B ELK3 EMD EMG1 EMILIN1 ENY2 EPDR1 EPHX3 ERRFI1 ESM1 ETF1 ETS2 ETV2 EVI5L EXD3 EXOSC3 F7 FADS3 FAM120A FAM131C FAM13B FAM163B FAM169A FAM177B FAM180A FAM204A FAM20C FAM32A FAM3C FAM53B FAM76A FAM91A1 FAR1 FAT1 FAT3 FAT4 FBLN1 FBXO2 FCF1 FCHO2 FCHSD2 FCN1 FDX1 FGD2 FGF3 FGF5 FJX1 FMNL1 FMNL2 FOLR2 FOXA1 FOXJ3 FOXK1 FOXN2 FOXP4 FOXQ1 FPR2 FUBP3 FUS FXYD6 GALNT9 GAPVD1 GAR1 GATA4 GBP1 GCH1 GCOM1 GDI2 GGN GIMAP5 GLI4 GMDS GNAI1 GNG8 GNL1 GNL2 GNL3 GNPDA2 GOLGA4 GOLGA6L6 GOLT1B GOSR1 GPC4 GPD1 GPD1L GPM6B GPR35 GPR78 GPRC5A GPSM3 GRPEL2 GSPT1 GTPBP10 GTPBP4 GYPA HAGHL HAPLN2 HCAR2 HCCS HCN2 HDAC2 HDC HEG1 HES6 HEY2 HK1 HLA-B HLA-C HMGA2 HMGCS1 HNRNPAB HOOK3 HOXA10 HS2ST1 HSH2D HSPA14 HSPA2 HSPA4 HTATSF1 HYOU1 ICAM3 ID1 IER3 IER3IP1 IFI27L2 IGDCC4 IGF2 IGF2R IGLON5 IGSF1 IL17D IL17RC IL17RD IL1RAP IL24 INPP1 INSIG2 INTS12 IPO5 IQSEC3 ISG15 ISG20L2 ITGA10 ITIH2 ITM2A ITPRIPL2 IVL JMJD7-PLA2G4B JRKL JUNB JUND KALRN KAT2B KBTBD12 KBTBD2 KBTBD3 KCNA2 KCNAB1 KCNT1 KCP KCTD1 KCTD10 KCTD11 KCTD19 KCTD20 KCTD3 KCTD7 KHDRBS1 KHDRBS3 KIF26B KIF3B KIF5C KLF10 KLF4 KLHL5 KLHL7 KLHL8 KRCC1 KRR1 KRT78 KRT8 KRTAP2-4 KRTAP6-1 LAMA2 LAMC1 LAMC3 LAPTM4B LBH LCE1C LCE1D LCMT2 LGALS12 LGR4 LHX3 LIF LILRA1 LNX2 LOXL4 LPIN3 LRBA LRFN3 LRP3 LRP4 LRRC8C LRRD1 LSM14A LUM LYPD3 LYPLA1 LYRM4 MAGEF1 MAGEL2 MAMLD1 MANBA MAP1S MAP2K1 MAP3K7 MAP4K3 MAP4K4 MAP4K5 MAP7D3 MAPK6 MARK4 MAX MBIP MCFD2 MCM3AP MCM5 MDFI MDH2 MEAF6 MED10 MED13L METTL14 METTL4 METTL6 MFHAS1 MFSD2B MICALL2 MIS12 MOAP1 MOCS1 MORF4L2 MORN3 MPHOSPH6 MPPED1 MPPED2 MRAS MRFAP1 MRPL14 MRPL35 MRPS17 MRPS7 MSRB3 MTA1 MTAP MTFMT MTMR12 MTMR4 MTMR6 MTOR MTPN MYBBP1A MYEF2 MYL6 MYO15B MYO1F MYOF MYOZ3 MZF1 NAA20 NCALD NCF1 NCF4 NCOA7 NDUFA9 NEBL NEO1 NFKB1 NFKBIZ NHS NKD2 NKX2-5 NME7 NMNAT2 NOL6 NOL7 NOS3 NOTCH1 NPB NPLOC4 NPPA NPPB NPY1R NR2E3 NR2F1 NRAS NRIP1 NSA2 NSMCE1 NSMCE2 NTRK2 NUDT15 NUDT19 ODC1 OLFM1 OLFML3 OPN1MW OR1K1 OR2T27 OSBPL11 OSBPL8 OTUD6B OXCT1 OXT P2RY4 PABPC1L PAICS PAK4 PAPPA PARN PARP10 PARP16 PATZ1 PAX6 PCDHB4 PCNP PCNT PCP4L1 PCSK1N PDE2A PDE4B PDE6D PDE7B PDE9A PDK3 PDLIM2 PDPN PDRG1 PDS5A PEX11B PEX26 PFDN6 PFKL PFN2 PGAP1 PGAP2 PGF PGGT1B PGLS PGM3 PHF10 PHKA1 PHLPP1 PHLPP2 PHOSPHO1 PHTF1 PHTF2 PI4K2B PI4KB PIBF1 PIH1D1 PITPNB PJA2 PKLR PKNOX1 PLA2G10 PLA2G2C PLCXD1 PLEKHA6 PLEKHB2 PLEKHF2 PLEKHG5 PLTP PLXNA2 PMF1-BGLAP PNPLA2 PNPLA7 POLA1 POLD3 POLL POLR1E PPA1 PPARGC1A PPIC PPID PPM1F PPP1R15A PPP1R2 PPP1R3C PPP2CB PPP2R2B PPP3CB PPTC7 PRB1 PRDM6 PRDX2 PREX2 PRKAA1 PRKACB PRKAR2B PRKX PRPF39 PRPH PRPS1 PRPS2 PRRC2C PSAP PSMB5 PSMC5 PSMC6 PSMD14 PSMD5 PSMD7 PTBP2 PTCH1 PTN PTP4A1 PTP4A2 PTPN11 PTS PTX3 PVALB PVR PWWP2A PYCARD QSOX2 RAB11A RAB1A RAB36 RAB5A RAB6C RABGAP1L RABGGTB RAD23A RAI2 RAP1GDS1 RAP2A RARRES1 RASAL3 RASGRP4 RASL11B RASL12 RASSF3 RBAK RBBP7 RBM45 RBM7 RC3H1 RDH10 RDH13 RDH14 RDX REEP1 RENBP RFFL RGR RHBDL1 RHBG RHOB RHOJ RIF1 RIMBP2 RIOK1 RNASE6 RNASEH2A RNF138 RNF144B RNF145 RNF222 RNF6 RNF7 RNPS1 ROCK1 ROCK2 ROR1 RPF1 RPIA RPS6KA1 RRN3 RSPH9 RYBP S100PBP S1PR4 SAP25 SASH1 SBK2 SCD SCN4B SCP2 SCRIB SDCBP SEC11C SEC22B SEC23A SEC23IP SEC24A SEC24D SEC61G SEC63 SELPLG SERINC1 SERPINE2 SERTAD1 SETD1A SF3A2 SFRP4 SFT2D2 SFTPA2 SGCB SGPP2 SH2D2A SH3BP2 SH3RF3 SHROOM1 SIGLEC6 SIRT7 SLC11A1 SLC12A6 SLC16A14 SLC16A7 SLC2A1 SLC35A3 SLC35E3 SLC36A4 SLC38A1 SLC39A10 SLC39A14 SLC39A5 SLC39A8 SLC4A5 SLC6A17 SLC6A20 SLC7A1 SLC7A11 SLC9A4 SMARCA1 SMARCC1 SMC3 SMTNL1 SNN SNRPF SNX4 SNX7 SOCS5 SOCS7 SOS2 SOX5 SP7 SP9 SPACA3 SPATA13 SPN SPRED1 SPRR1A SPRY2 SPSB4 SRPK2 SRRM3 SRSF2 SRSF8 SSB SSBP4 SSR3 ST6GALNAC1 ST7 STAC3 STARD7 STIM2 STK24 STK39 STT3B STX10 STXBP1 SUB1 SULT1C2 SUN1 SUPT16H SUSD4 SUZ12 SWAP70 SYMPK SYNM SYTL1 TAC1 TAF6L TAF9 TAF9B TANC1 TAPT1 TATDN2 TCAP TCF20 TFB2M TFDP1 TFRC TIMM23 TJP1 TM9SF2 TM9SF3 TMC8 TMCC1 TMED5 TMEM102 TMEM131 TMEM143 TMEM151B TMEM164 TMEM203 TMEM38B TMEM53 TMEM64 TMTC3 TMTC4 TNFRSF21 TNFSF10 TNNC1 TNNI1 TNP2 TNPO1 TNR TOM1L2 TOP1 TP53 TP53AIP1 TP53BP2 TPD52L2 TPH2 TRA2B TRH TRIM14 TRIM28 TRIM39 TRIM44 TRIM46 TRIT1 TRMT11 TRMT2A TRPM7 TRRAP TSLIG3A TSPAN8 TTC3 TTC39B TUBB2B TXLNG TXNRD1 TXNRD3 TYMS TYW2 UBE2E1 UBE2E3 UBE2W UBE3A UBP1 UBQLN2 UBR1 UBXN2A UBXN4 UCN UCN3 UCP3 UGCG UGP2 UHRF1 ULK3 UPF3B URB2 USP14 USP22 USP37 USP7 UTS2R VAMP7 VANGL2 VBP1 VCAM1 VCL VPS4B VWCE WBP4 WDR11 WDR26 WDR36 WDR37 WDR44 WDR54 WDR55 WDR64 WDR70 WDR87 WEE2 WFDC3 WIPF3 WNK1 WWOX XPA XRRA1 YBEY YIPF5 YIPF6 YJEFN3 YRDC YTHDC2 YWHAE YWHAH ZBED3 ZBED4 ZBTB33 ZC3H10 ZC3H12C ZCCHC3 ZDBF2 ZDHHC17 ZDHHC2 ZDHHC23 ZEB2 ZFAND6 ZFC3H1 ZFP91 ZHX1 ZHX2 ZIC5 ZMYM3 ZNF121 ZNF133 ZNF155 ZNF22 ZNF24 ZNF25 ZNF280C ZNF296 ZNF385A ZNF467 ZNF497 ZNF524 ZNF529 ZNF584 ZNF589 ZNF622 ZNF646 ZNF652 ZNF696 ZNF775 ZNF776 ZNF785 ZNF8 ZNF830 ZNF843 ZNG1E ZNRF3
Column: 40001_2025_3521_MOESM1_ESM.xls-Table_S3-Table_S3_Different_mRNA_with_log2_FC_1_P_0_05

Genes (138): ADAMTSL5 AEN ALG9 ARF3 ARHGAP33 ARL5A BMP8B BTBD1 BTNL2 CALY CATSPERG CCDC59 CCDC88C CDC42EP5 CDH22 CDRT15L2 CHADL CHRNA2 COG3 COX6A2 CREB3L4 CRHR1 CRMP1 CTDSPL2 CTRB2 CYP1B1 DDX20 DEFB124 DIABLO DKKL1 DLK1 DNAAF2 DUSP14 DUSP5 EFR3A ETV2 FADS3 FAM180A FAM20C FGD2 GGN GLI4 GNAI1 GPR35 GYPA HAPLN2 HCN2 HES6 HLA-B HLA-C HSH2D ID1 IGSF1 INPP1 JUND KCNT1 KCP KRCC1 KRTAP2-4 LAPTM4B LCE1D LGALS12 LHX3 LRP3 LRRD1 MAP1S MARK4 MDFI METTL14 METTL6 MPPED1 NCALD NHS NKX2-5 NMNAT2 NOL7 NPB NTRK2 OLFM1 OPN1MW OR2T27 PATZ1 PDE6D PDE9A PDLIM2 PGAP1 PLA2G10 PLCXD1 PLEKHG5 PRB1 PRDM6 PSMD14 PTCH1 RAB36 RAP2A RDH13 RHBG RSPH9 SFTPA2 SIRT7 SLC11A1 SLC16A14 SLC35E3 SLC39A10 SLC39A5 SLC6A17 SMTNL1 SNX7 SP7 SP9 SPRR1A STXBP1 SYMPK TMC8 TMEM131 TMEM151B TMEM38B TMEM53 TNR TP53 TP53AIP1 TRH TRIM28 TRPM7 TXNRD3 UBE2W UBR1 UTS2R VANGL2 WFDC3 YWHAE ZFC3H1 ZMYM3 ZNF296 ZNF467 ZNF497 ZNF589 ZNF775
Column: 40001_2025_3521_MOESM1_ESM.xls-TableS7-Table_S7_mRNA_list_of_the_blue_module_in_WGCNA_analysis_R_0_74_P_6e-08

Genes (7): CHRNA2 CRHR1 LGALS12 MARK4 NKX2-5 PDLIM2 SLC11A1
Column: 40001_2025_3521_MOESM1_ESM.xls-S10-Unnamed_8

Paper: PMC12772102
